Paper: PMC10173489
Source: Rummagene, which extracts columns of genes from supplementary tables. Genes are given as human symbols even where the study used another organism, and not in the table's order.

Column: 13073_2023_1186_MOESM1_ESM.xlsx-Table_S15-Unnamed_11
Caption: in-depth genetic and health information from over 500,000 UK participants 40–69 years at enrollment [**1**]  Additional file 1: Table S1. Definition of the combined four-category ordinal phenotype based on the traits defined in the UKB. Binary definitionswere combined to define a severity/probability scalAQe of hearing problems. Table S2. Environments investigated in the GEWIS analysis. Table S3. Inflation statistics of hearing problem genome-wide association studies. Table S4. Genetic correlations among the HP traits assessed in UKB considering sex-combined and and sex-stratified analyses. rg: genetic correlation; se: standard error. Table S5. Effect size comparison between sex-specific findings in the meta-analyses. Results surviving multiple testing correction are highlighted in red. GWS:genome-wide significance in; REF: reference allele; ALT: alternative allele; A1:Effect allele; SE:standard error. Table S6. Association of the hearing-problem polygenic risk score derived from the UKB-NHS-HPFS sex-combined meta-analysis in the MVP cohort. Table S7. Association of the hearing-problem polygenic risk score derived from the UKB-only sex-combined GWAS in the NHS-HPFS combined sample. Table S8. Association of the hearing-problem polygenic risk score derived from the UKB-only female-specific GWAS in the NHS sample. Table S9. Association of the hearing-problem polygenic risk score derived from the UKB-only male-specific GWAS in the HPFS sample. Table S10. Single-variant replication in other ancestry groups available in UKB. REF: reference allele; ALT: alternative allele; se:standard error; pval:P; af:allele frequency. FDR significantand nominally significant replications are highlighted in yellow and red, respectively. Table S11. Association of the hearing-problem polygenic risk score derived from the UKB-NHS-HPFS sex-combined meta-analysis in the UKB AFR sample. Table S12. Association of the hearing-problem polygenic risk score derived from the UKB-NHS-HPFS sex-combined meta-analysis in the UKB AMR sample. Table S13. Association of the hearing-problem polygenic risk score derived from the UKB-NHS-HPFS sex-combined meta-analysis in the UKB CSA sample. Table S14. Association of the hearing-problem polygenic risk score derived from the UKB-NHS-HPFS sex-combined meta-analysis in the UKB EAS sample. Table S15. Prioritized genes considering a CADD score threshold of 10. MAF:Minor allele frequency; se: standard error. Table S16. HP-associated genesin the Multi-tissue TWAS using S-MultiXcan. Table S17. Multi-tissue TWS associations after Bonferroni multiple testing correction identified in the sex-stratified analyses. Table S18. Enrichment for specific genomic features with respect to sex-combined and sex-stratified analyses. Results surviving Bonferroni multiple testing correction are highlighted in yellow. Table S19. Phenome-wide genetic correlation with HP considering sex-combined GWAS. Results surviving multiple testing correction are highlgihted in red  [...]
Genes (12): CRIP3, FTO, ILDR1, NOL12, CTBP2, SPTBN1, ARID5B, COL9A3, PIK3R3, DVL2, DLG4, CLRN2

Column: 13073_2023_1186_MOESM1_ESM.xlsx-Table_S16-Unnamed_1
Genes (94): SNAP91, TCF19, PHF23, MAST2, POMGNT1, TMEM69, MUTYH, CD86, GPBP1L1, HES2, ISG20, BAIAP2L2, KLHL27, RBM4, LSM1, RDH10, DLK2, ANKRA2, ZNF318, LMAN1L, SERAC1, PC, ORAI3, LRFN4, ELP5, ABCC10, SLC16A8, MYO7A, GRB10, PIK3R3, AKR1A1, UBE4A, CCDC17, PICK1, ILDR1, TMPRSS9, CHMP4C, FBXL17, DDC, POU5F2, ACAN, RNF40, MVK, MSANTD1, CCS, ATP6V0A4, GABARAP, ABLIM3, TRIOBP, EML6, ARHGEF28, BCL9L, SLC2A4, CRIP3, TREH, ACADVL, TUB, NASP, SLC22A7, AP3M1, ADK, BCL7C, RHOD, MMACHC, CCDC68, DLG4, HLA-DRB1, PHLDB1, CTDNEP1, KMT2A, CCDC87, SYNJ2, SPTBN1, MMAB, CTBP2, ITGAM, PSME4, ARCN1, CLDN7, SLC15A2, CYP26C1, TOE1, HLA-DQA1, DVL2, ARB2A, ESPN, DDX6, TESK2, PRDX1, ACTN3, PRSS36, UTP15, GOLGB1, MYO1H

Column: 13073_2023_1186_MOESM1_ESM.xlsx-Table_S17-Unnamed_2
Genes (62): TMPRSS9, SPTBN1, RNF40, SLC16A8, TMEM69, CHMP4C, TSSK6, SLC22A7, PIK3R3, HLA-DRB1, TREH, CTBP2, MSH2, PHLDB1, NASP, PRSS8, POMGNT1, ILDR1, ACADVL, ABLIM3, LSM1, ORAI3, CCDC17, KLHL27, CSK, CRIP3, ITGAM, NDUFA13, CTDNEP1, UTP15, LMAN1L, ATP6V0A4, GPBP1L1, ABCC10, TUB, PRSS36, TRIM72, MAST2, ACAN, MLXIPL, DLG4, MYO1H, BCL7C, BCL9L, PYDC1, BAIAP2L2, EML6, TESK2, CILP2, DLK2, ISG20, ZNF318, ITGAX, DDX6, ELP5, PICK1, PYCARD, BCL7B, SLC15A2, HLA-DQA1, ANKRA2, ARHGEF28
